Paper: PMC8244592
Gene lists read by software from the paper's tables and supplementary files (Rummagene). Names were converted to human gene symbols, whatever the organism studied; row order is not kept.

Column: Data_Sheet_1.DOCX-8-Gene
Caption: have included a glossary of terms that may have ambiguous meanings in genetic studies (**Supplementary Note 1**)  Click here for additional data file
Genes (23): ADRB2 TBXAS1 PTGER4 ABCC2 PLA2G2E GLP1R PLCL1 SLC10A2 CYP1A1 SLC6A5 ADA CPT2 CA9 CRYZ GRIK2 MTNR1B OXTR EDNRB PTPRE AKR1C2 CYP11B1 SERPINA5 SSTR5

Column: fgene-12-683880.nxml--Gene
Caption: MAF with a fold change equal or higher than 1.5 comparing Roma and non-Roma (**Table 3**)  List of variants in ADME genes found to have a fold increase in allele frequency equal or higher than 1.5 comparing Roma and non-RomaSLC22A1SLC22A2TPMTABCC2CYP2C19CYP2C8SLCO1B1CYP1A1CYP2B6
Genes (9): SLCO1B1 TPMT CYP2B6 CYP1A1 SLC22A2 SLC22A1 CYP2C8 ABCC2 CYP2C19
